Paper: PMC12466444
Gene lists read by software from the paper's tables and supplementary files (Rummagene). Names were converted to human gene symbols, whatever the organism studied; row order is not kept.

Column: animals-15-02691.nxml-Table_1-Gene_Name
Genes (12): BMP3, BMP7, CHIA, CHIT1, CYP17A1, CYP7B1, GADD45A, GADD45G, IDH3A, IDH3B, PCK1, PDHA1
